Paper: PMC6417006
Source: Rummagene, which extracts columns of genes from supplementary tables. Genes are given as human symbols even where the study used another organism, and not in the table's order.

Column: cmar-11-2015.nxml--Name
Caption: SYBR Green PCR Master Mix. The forward and reverse primers used are described in **Table 1**  The primer sequences for PCRCXCL12NCF1MYL12BCLDN19MYLPFβ-actin
Genes (5): CLDN19 CXCL12 MYL11 MYL12B NCF1
